Paper: PMC8430321
Source: Rummagene, which extracts columns of genes from supplementary tables. Genes are given as human symbols even where the study used another organism, and not in the table's order.

Column: fphar-12-693701.nxml--Gene
Caption: distinct bioactive compounds with literature or other database validation were identified for further analysis (**Table 1**)  Top 10 genes ranked by random walk with start algorithmSTAT3CTNNB1MAPK1MAPK3AGTNQO1TOP2AFDFT1ALDH4A1KCNH2
Genes (10): AGT, ALDH4A1, CTNNB1, FDFT1, KCNH2, MAPK1, MAPK3, NQO1, STAT3, TOP2A

Column: Table1.xlsx-Sheet2-Supplementary_tabel_2_Genes_related_to_NAFLD
Caption: Click here for additional data file
Genes (296): A2M, ABCB1, ABCB4, ABCC2, ABCC3, ABCD3, ABCG5, ABCG8, ACADM, ACADVL, ACE, ACO1, ACTA2, ACTB, ACTR5, ADAMTS13, ADH1A, ADH1B, ADH4, ADIPOQ, ADRA1A, AGL, AGT, AHCY, AHR, ALAD, ALB, ALDH1A1, ALDH1B1, ALDH2, ALDH4A1, ANKS6, AP1S1, APOE, ARL6, ARNT, ARRB1, ASL, ATP5F1A, ATP5F1B, ATP7B, B3GAT1, BAMBI, BBIP1, BBS1, BBS10, BBS12, BBS2, BBS4, BBS5, BBS7, BBS9, C1QB, CAT, CC2D2A, CCDC28B, CCL2, CCL5, CCN2, CD14, CD9, CEP290, CFAP418, CHRM3, CIDEB, CNR1, CNR2, COL13A1, COL1A1, COL1A2, COL3A1, COL5A2, COMMD1, CP, CPT1A, CRACR2A, CREB5, CSF2, CTNNB1, CYBA, CYP17A1, CYP1A2, CYP27A1, CYP2E1, CYP2R1, CYP8B1, DCDC2, DDX60L, DGAT2, DHCR7, DNASE2, EHBP1L1, EIF2AK1, ERBB4, EZH2, F2, F2R, F3, F5, FADD, FAS, FBN1, FDFT1, FGF19, FGF2, FGF21, FGF7, FGFR2, FLT1, FOLR2, FOXO1, G6PD, GATAD2A, GC, GCKR, GLIS3, GNMT, GPD1, GPR35, GSR, GSTA1, GSTM1, GSTP1, GSTT1, HADHA, HAMP, HDAC2, HGF, HMGCR, HP, HSD11B2, IDE, IFNA1, IFT122, IFT140, IFT172, IFT27, IGF1, IGF1R, IGFBP1, IGFBP2, IKBKG, IL12A, IL12RB1, IL18, IL1A, IL3, IL4, IL6, INPP5E, INSR, IRF5, IRS1, IRS2, JAK2, JUND, KLB, KRT18, KRT8, LAMA1, LAMC2, LDLR, LEP, LEPR, LGALS1, LGALS3BP, LIF, LIPA, LOX, LOXL1, LPL, LUM, LZTFL1, MAPK8, MET, MFN2, MKKS, MKS1, MMEL1, MMP1, MMP2, MPI, MST1, NCAN, NEK8, NFE2L2, NHP2, NLRP3, NOP10, NPC1, NPHP1, NPHP3, NPPA, NQO1, NR1H3, NR1H4, NR5A2, OFD1, OSBPL5, PARVB, PCOLCE, PDK4, PEMT, PEX1, PGRMC1, PHKA2, PHKG2, PHYH, PLAU, PLIN1, PLOD2, PLPP7, PMM2, PNPLA3, POLG, PON2, POU2AF1, PPARA, PPARD, PPARGC1A, PRF1, PRKACA, PRKCA, PRKCD, PRKCE, PTEN, PTPRD, PTRH2, PWWP3A, RAG2, RARRES2, RDX, REN, RETN, RGN, RPGRIP1L, SAMM50, SCARB1, SCYL1, SDCCAG8, SERPINA1, SERPINA6, SERPINB2, SERPING1, SERPINH1, SIDT2, SIRT1, SIRT2, SIRT3, SIRT4, SIRT6, SKIC2, SKIC3, SLC13A4, SLC17A2, SLC22A8, SLC25A13, SLC30A10, SMAD3, SP4, SPARC, SPIB, SPP1, SREBF1, STAT1, STAT3, STC2, TAGLN2, TALDO1, TCF4, TFRC, TGFB1, TGFBR1, THBS1, TLR4, TM6SF2, TMEM67, TNF, TNFRSF1B, TNFSF15, TNPO3, TP63, TRIB3, TRIM32, TRPM7, TTC8, UCP2, UNC93B1, VEGFA, VIM, VLDLR, VTN, WDPCP, WDR35, XBP1, ZNF512
